Source: Rummagene, which extracts columns of genes from supplementary tables. Genes are given as human symbols even where the study used another organism, and not in the table's order.

Genes (7): LMX1A GAD1 TH GFAP FOXA2 SLC6A3 KCNJ6
Column: Data_Sheet_1.docx-0-Gene
Caption: Illumina NextSeq500 platform. Fold change of the eight genes shown in Figure 2B and **Supplementary Figure 2B**  Click here for additional data file

Paper: PMC8365765
